Paper: PMC8926402
Source: Rummagene, which extracts columns of genes from supplementary tables. Genes are given as human symbols even where the study used another organism, and not in the table's order.

Column: elife-69705-supp6.xlsx-Table_S6-Supplemental_Table_6_List_of_antibodies_used_in_this_study
Caption: or 5% non-fat dry milk. All antibodies used in this study are listed in **Supplementary file 6**  List of antibodies used in this study
Genes (15): TTI1 SUPT3H TADA1 TAF10 TELO2 SGF29 ATM SUPT7L TADA3 IRF7 GAPDH RIGI IRF3 ATR IRF9

Column: elife-69705-supp5.xlsx-Table_S5-Supplemental_Table_5_List_of_oligonucleotides_used_in_this_study
Caption: oligonucleotides of sgRNAs were annealed and cloned into the BbsI sites of pUC57 vector (**Supplementary file 5**)  List of oligonucleotides used in this study
Genes (15): MYB TELO2 IRF9 DDIT3 TRRAP OAS1 MX1 GNL3 IFIT1 IRF7 KRT20 RIGI CCNA2 SUPT20H PPIB
